Paper: PMC12806124
Gene lists read by software from the paper's tables and supplementary files (Rummagene). Names were converted to human gene symbols, whatever the organism studied; row order is not kept.

Column: IMO2-2-e70039-s002.xlsx-S2-Table_S2_List_of_liver-biased_genes_highly_associated_with_cancer_cell_stemness
Genes (106): HPD ACADSB C4BPA CYP2A6 SDS LECT2 ITIH4 ASS1 HRG TTPA CP CYP2C9 PGLYRP2 SAA1 SARDH SLC27A2 PON1 SERPINF2 ANGPTL3 PON3 SERPINC1 FMO3 ACSM5 LRG1 ACAA2 MAT1A HAO1 SLC2A2 AHSG PCK1 APOH RIDA HSD17B13 PLG ORM2 CYP4A11 OTC ACAA1 CFHR3 AGXT CYP2C8 SLCO1B1 HMGCS2 SERPINA7 ADH6 FTCD ORM1 CYP4F2 ARG1 ACSM2A HAAO CPN2 SPP2 FGG AFM RDH16 SERPINA11 F12 SLC10A1 HSD17B6 SHMT1 ADH1A SLC22A7 C8A UPB1 TAT HPX HP APOA1 CPS1 AMDHD1 CYP8B1 HAL SAA4 APOC3 A1BG CFHR5 APCS G6PC1 APOA5 DPYS SLC27A5 ADH4 HPR FGA EHHADH IGFBP1 CYP2E1 DCXR TTR MASP2 CYP2A7 FGL1 C8B LEAP2 ATF5 SLC38A4 HSD11B1 FETUB F11 KLKB1 FGB CRP UGT2B10 ALB NR1I3

Column: IMO2-2-e70039-s002.xlsx-S3-Unnamed_1
Genes (16): ZSCAN4 KLF4 NES MYC CTNNB1 BMI1 SOX2 ZFP42 HIF1A PROM1 NANOG POU5F1 CD44 CD34 LGR5 ABCG2
